Gene lists read by software from the paper's tables and supplementary files (Rummagene). Names were converted to human gene symbols, whatever the organism studied; row order is not kept.

Genes (17): ACYP2 AGPAT5 FAM184A GIMAP7 HBB HPCA LCP1 PRMT1 RBM25 RPS27A SCN2A SH2D6 SREK1 TAFA2 TF TLN1 UBA52
Column: biomolecules-11-00665.nxml--Gene_Name
Caption: The characterized proteins identified on Imuno TF® are described in **Table 2**  Proteomic analysis of Imuno TF®HBAHBBTLN1RPS27AAGPAT5HPCAFAM184ARBM25TFSREK1EMD1GIMAP7LOC100622504ACYP2UBA52LCP1ENSSSCG00000049439PRMT1TAFA2ENSSSCG00000051012SH2D6

Paper: PMC8145720
